Paper: PMC9117268 (part 4 of 4)
Source: Rummagene, which extracts columns of genes from supplementary tables. Genes are given as human symbols even where the study used another organism, and not in the table's order.

Column: 41467_2022_30322_MOESM11_ESM.xls-down_tumor-Symbol
Caption: to substantially impaired cell signaling and tumor-stroma cross-talk (Supplementary Fig. 7e and Supplementary Data **8**)  Supplementary Data 8
Genes (681): A4GALT ABCA2 ABCB10 ABHD10 ABHD12B ABLIM1 ACSL5 ACVR1 ACY3 ADAM15 ADGRG1 ADGRL2 AEBP1 AFF1 AGAP4 AGAP5 AGPAT2 AGR2 AGR3 AKR1B10 AKR1C1 AKR1C2 AKR1C3 ALCAM ALDH2 ALDOC ALOX5 ALPI ALPK2 ALPL AMN ANG ANK3 ANKRD18A ANKZF1 ANXA10 ANXA13 ANXA3 ANXA4 ANXA8 ANXA8L1 APH1B APOH APP AQP1 AQP7 ARF4 ARHGAP21 ARHGEF16 ARL6IP6 ARMCX6 ARPIN-AP3S2 ARRDC3 ASAH1 ASB4 ASPN ATAT1 ATOSA ATP1B1 ATP6AP2 ATP9A AVPI1 AZGP1 B3GNT3 B3GNT7 B4GALT4 BAAT BACH1 BAIAP2L2 BBLN BCAS1 BCKDHA BDH2 BDNF BIK BMAL1 BMP2 BMP6 BNIP3 BNIP3L BRINP3 BROX BSG BTAF1 BTD C11orf24 C12orf75 C1GALT1 C1GALT1C1 C1QTNF3 C1QTNF5 C1QTNF6 C1R C1orf116 C1orf21 C1orf56 C2orf72 C4A C4B C4BPA C4BPB C9orf152 CA9 CALB1 CALCOCO1 CAMSAP3 CAPN12 CAPN5 CAPN8 CARMIL1 CASP4 CAST CATSPERB CAVIN3 CBX2 CBY1 CCDC183 CCDC68 CCNG2 CCPG1 CD164 CD46 CD55 CD58 CD9 CDA CDC42EP1 CDH1 CDH17 CDH2 CDKN1B CEACAM5 CEACAM6 CEP170B CFB CFD CFH CFI CFTR CGN CHPF CHST15 CKMT1A CKMT1B CLDN12 CLDN2 CLDN7 CLDND1 CLIC3 CMC4 CNNM2 CNTN1 COBL COL11A1 COL12A1 COL17A1 COL18A1 COL3A1 COL4A3 COL4A5 COL4A6 COX7A2 CP CPOX CPTP CPVL CRADD CRB3 CRELD1 CRYBG3 CST1 CST2 CST3 CTBS CTHRC1 CTSS CXCL1 CXCL3 CXCL5 CXCL8 CYB561D2 CYBRD1 CYP2S1 CYP4F12 DACT2 DAP DDR1 DDRGK1 DDX3Y DENND11 DGAT1 DGKA DHRS3 DHRSX DLG3 DNAJB9 DNAJC12 DNAJC17 DNER DOK4 DPAGT1 DPP7 DPYSL2 DRAM2 DSC2 ECM1 EEF2K EFNB1 EGLN3 EHF EIF1AY EIF4E3 ELF3 ELK4 ENO2 ENTPD2 EPB41L1 EPCAM EPHX1 EPS8 EPS8L3 ERLN ERO1A ERP44 ESRP1 ESYT2 ETHE1 ETNK1 F3 F5 FA2H FAM13A FAM229A FAM234A FAM3C FAM8A1 FBXO4 FDFT1 FGFBP1 FGFRL1 FGL1 FHIP2A FKBP7 FLRT3 FMOD FN1 FNBP1 FNBP1L FOLR1 FOS FOXQ1 FSIP1 FSTL4 FUT3 FXYD3 FZD6 FZD8 G0S2 GABRE GAL3ST1 GALNT1 GALNT12 GALNT7 GBA2 GBP3 GBP4 GCNT3 GEMIN8 GHDC GJB1 GJB2 GJB3 GK GLB1 GLCE GLT8D1 GMDS GOLPH3L GPCPD1 GPX2 GRK5 GRN GRTP1 GSTA1 GSTK1 GSTP1 HABP2 HERPUD1 HGD HGSNAT HHLA1 HHLA2 HLA-DMB HLA-DRA HORMAD1 HPGD HR HSD11B2 HYI IFNE IFNGR1 IGFBP3 IGFBP7 IGFL4 IL18 INHA INPP1 INPP4B INSIG1 IQGAP2 IRF2BP2 ISG20 ITGA6 ITGAV ITGB4 ITM2B KCNJ16 KCNK1 KDELR2 KDELR3 KIAA0408 KIF12 KLF4 KLF5 KRT13 KRT15 KRT16 KRT17 KRT19 KRT6A KYAT3 L1CAM LAMB3 LAMP2 LBR LCN12 LCN2 LENG9 LFNG LGALS2 LGALS3 LGALS3BP LGALS9 LHPP LIMA1 LIPA LMBRD1 LOXL1 LRP4 LTN1 LUM LYPD1 LYPD3 LYSMD3 MAGED2 MAGED4 MAL2 MANSC1 MAP7 MAPK4 MATCAP2 MBOAT1 MBOAT7 MC1R MCEE MCU MDK MEGF6 MFAP5 MFSD6 MGST3 MIA2 MMP2 MMP7 MMUT MOAP1 MPC1 MRPS18A MSLN MSX2 MTARC2 MTMR11 MUC12 MUC13 MUC3A MUC5AC MUC5B MYO1A MYO5B MYORG MYRF MZF1 NAPRT NCOA4 NCSTN NDRG1 NEBL NGEF NHERF4 NID2 NIPSNAP3A NMRK1 NOL4L NPDC1 NPIPB5 NPNT NR1H4 NRBP2 NT5E NTRK3 NUCB1 OAT OCLN OLFML2B OPN3 ORAI3 OSBPL10 OSBPL3 OSBPL7 OVOL2 P4HA1 P4HTM PAPSS2 PARP16 PBLD PCED1B PCGF5 PCMTD1 PCSK9 PDE3A PDE8B PDLIM1 PDZK1IP1 PEDS1-UBE2V1 PER2 PERP PGAP4 PGK1 PGM3 PHLDA1 PIERCE2 PIGY PIP PITPNM2 PJA2 PKD2 PKP2 PLA2G2A PLA2G4A PLGRKT PLLP PLOD2 PLS1 PLSCR4 PLXNA3 POC1B PODXL POF1B PON1 PON3 POSTN POU2AF3 PPBP PPDPF PPFIBP2 PPP1R11 PPP1R14D PPP1R3C PPP2R2A PRDX4 PRICKLE2 PRKACB PRKCSH PROS1 PRR15 PRR15L PRR5L PRSS16 PRSS23 PRSS3 PRTFDC1 PRXL2B PSORS1C1 PTGFRN PTPRH PTPRU PTTG1IP PYCARD RAB11A RAB17 RAB20 RAB40C RALGAPA2 RARB RARRES1 RASA2 RASSF7 RGCC RHOU RHPN2 RNASE4 RNF139 RNF19A RNF217 RNF43 RORC RPL10 RPL21 RPS4Y1 RSRP1 RUSF1 S100A14 S100P SACK1E SARAF SCAMP1 SCD SCEL SCML1 SDCBP2 SEL1L3 SELENOP SEMA4B SEMA4G SERINC2 SERPINA6 SERPINB5 SERPING1 SFRP2 SFRP4 SFT2D2 SGCE SH3BGRL2 SH3D19 SLC12A7 SLC16A13 SLC16A3 SLC23A1 SLC25A29 SLC30A1 SLC35A1 SLC35B3 SLC35C1 SLC35F3 SLC37A1 SLC39A10 SLC39A5 SLC40A1 SLC41A2 SLC44A1 SLC44A3 SLC6A8 SLCO1B3 SLCO2B1 SLCO4A1 SLX1B SMAD6 SMIM22 SMOC1 SMPD1 SORBS3 SOX17 SOX9 SPCS2 SPDEF SPINT1 SPNS2 SPP1 SQLE SRI SRP9 SSH3 SSR4 ST3GAL4 ST6GAL1 ST6GAL2 ST6GALNAC1 ST7 STARD10 STEAP1 STEAP2 STK24 STT3B STX5 SYT13 SYVN1 TAFA5 TAPBPL TBC1D2 TBC1D3G TBC1D4 TBX18 TBXAS1 TC2N TCN1 TCN2 TCTN3 TF TFF3 TGFA TGFBR2 THAP1 THBD THBS2 THEM6 TIMP1 TINAGL1 TJP3 TM4SF1 TM4SF20 TM4SF4 TM9SF2 TM9SF3 TMBIM4 TMED10 TMED7 TMEM106B TMEM123 TMEM129 TMEM139 TMEM141 TMEM165 TMEM187 TMEM248 TMEM39A TMEM45B TMEM47 TMEM50B TMEM69 TMEM80 TMEM92 TMPRSS4 TMTC4 TNC TNFRSF11A TOR1AIP1 TOX3 TP53I11 TPBG TPCN1 TPD52L1 TRAF5 TRAM1 TRIM29 TRIM31 TRMO TSC22D1 TSPAN1 TSPAN13 TSPAN3 TSPAN8 TSPO TTYH3 UBE2H UFM1 UGT1A6 UGT1A7 USH1C VASH2 VCAN VEGFA VIL1 VILL VMP1 VSTM2L WDR72 YIF1A YIPF2 YIPF3 ZBED2 ZDHHC9 ZFP62 ZG16B ZNF185 ZNF251 ZNF254 ZNF33B ZNF410 ZNF446 ZNF516 ZNF862
